Paper: PMC3665167
Gene lists read by software from the paper's tables and supplementary files (Rummagene). Names were converted to human gene symbols, whatever the organism studied; row order is not kept.

Column: BMRI2013-846387.nxml--Ligands
Caption: For the ligand-receptor compatibility analysis, probesets associated with no or marginal expression across all 4**5**  The unique compatible ligands and receptors from Table 4 showing the expression pattern in NS, CS1, CS2, and Cepi. The 6 bold signals had the same expression in NS and CS1 but different expression between CS1 and CS2 despite the fact that their compatible signals in Cepi were always expressedCXCR4FGFR2FGFR3METPDGFRATGFBR2IL7RFZD2FZD7LigandsCXCL12FGF1FGF9PDGFATGFB2IL1BIL7WNT2WNT2BWNT7A
Genes (15): CXCL12, CXCR4, FGF1, FGF9, FGFR2, FZD2, FZD7, HGF, IL1R1, IL1R2, IL7R, PDGFA, PDGFRA, TGFB2, WNT2

Column: BMRI2013-846387.nxml--Receptors
Genes (16): CXCL12, CXCR4, FGF1, FGFR2, FGFR3, FZD2, IL1B, IL7, MET, PDGFA, PDGFRA, TGFB2, TGFBR2, WNT2, WNT2B, WNT7A
